Paper: PMC12607205
Source: Rummagene, which extracts columns of genes from supplementary tables. Genes are given as human symbols even where the study used another organism, and not in the table's order.

Column: 12896_2025_1053_MOESM5_ESM.docx-0-Gene_Name
Genes (5): BEGAIN, KRT9, LYPD4, LYZL6, MICAL2
